Paper: PMC6998431
Gene lists read by software from the paper's tables and supplementary files (Rummagene). Names were converted to human gene symbols, whatever the organism studied; row order is not kept.

Column: MOL2-14-426.nxml--Gene_Symbol
Caption: Human 7.1 database predicted that 2896 candidate genes had miR‐101‐5p binding sites in the **3**  Identification of target genes (TargetScan + Upregulated mRNA FC > 1.5)HIST1H2AGPBKSPP1CXCL9LMNB1GINS1HMGB3SBK1LRP8TRIM59ESRP1ESPL1MAD2L1ATAD2SELLCOL5A1PARPBPTFECPMAIP1SLC7A11SLC37A2HIST2H4BDONSONLAX1LILRB1PNPPAG1CHMLHIST1H2AHDIO2ASPNCXADRIFI44LKNTC1HELLSMTL5CXCR6ADAM12LILRB2ITGA4TMEM97HIST1H2AKFAM84ACKAP2PTPRCIGSF6TPD52SLC20A1LCP2OCIAD2SLC17A9SSTR2NLRC3VANGL1ZFP69BCEACAM7SORDAARDMMS22LANGPT2NCAPG2HIST1H2BNCENPWIFI44KCNE4MGAT4ATAGAPFYBCD84AMMECR1CYTIPSKA2ANP32EFAM83BBCL3HEYLBORAFAXCPRKDCSFMBT1CCRL2GEN1MSH2SLC22A15TMEM154MAGOHBAK2USB1IL10RAFAM122BTRPV2XRCC3KCTD5MYCBPNDC1SRPK1FGFR1OPPRPS2TNFSF13BSLC36A1CBX3EPT1CD300EWHSC1
Genes (104): AARD ADAM12 AK2 AMMECR1 ANGPT2 ANP32E ASPN ATAD2 BCL3 BORA CBX3 CCRL2 CD300E CD84 CEACAM7 CENPW CEP43 CHML CKAP2 COL5A1 CXADR CXCL9 CXCR6 CYTIP DIO2 DONSON ESPL1 ESRP1 FAXC FYB1 GEN1 GINS1 H2AC11 H2AC12 H2AC15 H2BC15 H4C15 HELLS HEYL HMGB3 IFI44 IFI44L IGSF6 IL10RA ITGA4 KCNE4 KCTD5 KNTC1 LAX1 LCP2 LILRB1 LILRB2 LMNB1 LRATD1 LRP8 MAD2L1 MAGOHB MGAT4A MMS22L MSH2 MYCBP NCAPG2 NDC1 NLRC3 NSD2 OCIAD2 PABIR2 PAG1 PARPBP PBK PMAIP1 PNP PRKDC PRPS2 PTPRC SACK1B SBK1 SELENOI SELL SFMBT1 SKA2 SLC17A9 SLC20A1 SLC22A15 SLC36A1 SLC37A2 SLC7A11 SORD SPP1 SRPK1 SSTR2 TAGAP TESMIN TFEC TMEM154 TMEM97 TNFSF13B TPD52 TRIM59 TRPV2 USB1 VANGL1 XRCC3 ZFP69B
